Paper: PMC5438986
Gene lists read by software from the paper's tables and supplementary files (Rummagene). Names were converted to human gene symbols, whatever the organism studied; row order is not kept.

Column: fcimb-07-00195.nxml--Gene_name
Caption: RQ RNase-free DNase (Promega, China) prior to cDNA production. The cDNA was reverse-transcribed from **1**  List of primers for different genesGAPDHIFN-βMx1IFIT1ISG15OAS1STAT1AGO2NP
Genes (6): AGO2, GAPDH, IFIT1, ISG15, OAS1, STAT1
